Paper: PMC7605257
Gene lists read by software from the paper's tables and supplementary files (Rummagene). Names were converted to human gene symbols, whatever the organism studied; row order is not kept.

Column: supp_gr.259598.119_Supplemental_Table_S5.xlsx-California_sea_lion_mZalCal1-Name
Caption: Supplemental Material
Genes (6): ACKR2, DIO3, MAB21L3, CENPX, DIO2, UBA7
